Paper: PMC10208613
Gene lists read by software from the paper's tables and supplementary files (Rummagene). Names were converted to human gene symbols, whatever the organism studied; row order is not kept.

Column: ArchRheumatol-2023-38-109.nxml--Gene
Caption: AUC values of top 10 genes in diagnosing RACD8ACCL4CCL5GZMBNKG7PRF1GZMHCCR7GZMKGZMAAUC: Area under the curve; RA: Rheumatoid arthritis
Genes (10): CCL4, CCL5, CCR7, CD8A, GZMA, GZMB, GZMH, GZMK, NKG7, PRF1
